Gene lists read by software from the paper's tables and supplementary files (Rummagene). Names were converted to human gene symbols, whatever the organism studied; row order is not kept.

Genes (13): ABCG4, NPPB, NT5C1B, HOXB1, KCNJ1, NKD2, SDC1, SHC2, H2BC26, GRIN2C, CLDN6, PRODH2, CYP2F1
Column: 12864_2017_4257_MOESM6_ESM.xlsx-Sheet1-Unnamed_5
Caption: As shown in Additional file **6**  KEGG categories of genes in coral1 module (XLSX 12 kb)

Genes (13): ASB9, PHYHD1, ABCG4, CATSPER4, SLC6A7, CYP2F1, KCNA1, KCNT1, RAB25, RASD2, PRODH2, MPP3, MYO1A
Column: 12864_2017_4257_MOESM7_ESM.xlsx-coral1_Cog_class-Additional_file_7_Table_S7_COG_function_classification_in_coral1_module
Caption: database (Table 3). And the COG function classification results are shown in Additional file **7**  COG function classification in coral1 module (XLSX 12 kb)

Genes (32): ANK1, SPTB, NFIX, IFIT2, GLRX5, PCSK1N, CCR1, KLC3, TRIM58, XK, PTGS2, SNCA, ADGRG3, DCAF12, BSG, NAMPT, SLC4A1, BCL2L1, HBD, SHISA4, RNF182, MGAM, WIPI2, HERC5, ZNF267, TLR9, TMOD1, ALAS2, PLEK2, SELENBP1, TUBB2A, PLVAP
Column: 12864_2017_4257_MOESM2_ESM.xlsx-Sheet1-Unnamed_1
Caption: A total of 7 BMI-discordant monozygotic twin pairs with median age of 5**2**  The summary of differentially expressed genes with a trend of up-regulation in BMI-discordant monozygotic twin pairs and the corresponding functional annotation results (XLSX 23 kb)

Genes (16): APOE, LCN15, LRRC38, KCNT1, LBX1, SOX18, LINGO1, NPPB, TBX2, APOC2, ASB9, GAL, KCNK15, ABCG4, C1orf146, IL17C
Column: 12864_2017_4257_MOESM8_ESM.docx-0-Gene_ID
Caption: be highly correlated with these external traits. The identified 21 hub genes (Additional file **8**)  The hub genes found by the criterion of BMI based GS > 0.2 and MM > 0.8 with a threshold of P-value <0.05 in coral1 module (DOCX 16 kb)

Genes (17): LCN15, GAL, C1orf146, APOC2, ASB9, ABCG4, TBX2, IL17C, APOE, SOX18, RFLNA, KCNK15, LBX1, LRRC38, LINGO1, NPPB, KCNT1
Column: 12864_2017_4257_MOESM8_ESM.docx-0-Gene_symbol

Genes (32): KLK3, ZSWIM4, FOXS1, PKMYT1, PAK3, PEBP4, SEPTIN3, ANKRD61, ANKRD63, MAPK15, FOXJ1, IGFALS, RAB26, DPEP1, ZNF273, SLC6A19, PC, BRSK1, DPYSL4, MYL7, CALML3, FTCD, SLC39A4, MYLK2, EIF4E1B, LRRC46, NMRK2, PPIAL4G, RAB9B, ZNF519, AQP10, SPNS2
Column: 12864_2017_4257_MOESM12_ESM.xlsx-saddlebrown_Cog_class-Additional_file_12_Table_S11_COG_function_classification_in_saddlebrown_module
Caption: COG function classification are shown in Additional file 11: Table S10 and Additional file **12**  COG function classification in saddlebrown module (XLSX 15 kb)

Genes (56): SLC6A7, TPX2, NKD2, MPP3, RASD2, RAB25, DPY19L2, ABCG4, KCNT1, IL17C, NPPB, GAL, KCNK15, CCN1, MYO1A, ASB9, TBX2, FAM90A26, LRRC38, GRIN2C, GPHA2, SDC1, TRH, CATSPER4, C1orf146, PHYHD1, APOC2, NT5C1B, SH2D5, SHC2, KCNA1, CADM3, COL16A1, TRIM72, C1QL4, KRT83, PRODH2, APOE, UMODL1, KCNJ1, LINGO1, CLDN6, CYP2F1, HOXB1, TLX2, H2BC26, BSN, SOX18, LCN15, NTF4, KRT17, TSPAN15, TULP1, GALR3, LBX1, USH1C
Column: 12864_2017_4257_MOESM4_ESM.xlsx-Sheet1-Additional_file_4_Table_S4_The_result_for_functional_annotation_within_databases_of_NR_COG_KOG_KEGG_and_GO_for_genes_clustered_in_coral1_module
Caption: with the genes clustered in module of interest--coral1, we conducted functional annotation (Additional file **4**)  The result for functional annotation within databases of NR, COG, KOG, KEGG, and GO for genes clustered in coral1 module (XLSX 24 kb)

Paper: PMC5683603
